Paper: PMC11002908
Source: Rummagene, which extracts columns of genes from supplementary tables. Genes are given as human symbols even where the study used another organism, and not in the table's order.

Column: PRO-33-e4970-s004.xlsx-Sheet1-Table_S3_Sequence_of_the_primers_and_conditions_used_for_quantitative_PCR
Genes (7): H1-0, H1-4, H1-2, H1-10, H1-3, H1-5, GAPDH
